Gene lists read by software from the paper's tables and supplementary files (Rummagene). Names were converted to human gene symbols, whatever the organism studied; row order is not kept.

Genes (29): TSPAN33 TRAPPC5 BACH2 XRCC2 KHDRBS1 FKBP11 NFE2 ORM1 ANKRD9 LHPP ETS2 CDC20 ATP6V1F MAP2K1 CHCHD5 ESAM F5 UBP1 EIF3A TXNDC5 PLD3 DOCK8 PRDX5 LY6G6F RNF167 TSC1 TMEM91 ITGB5 HP
Column: 2506.nxml--Unnamed_0
Caption: randomly selected negative control genes (XRCC2, FKBP11, and ORM1) were also included for validation (**Table 2**)  Genes correlated with T1D progression from AbPGeneTXNDC5CDC20IGLL3EIF3ABACH2LHPPETS2TMEM91RNF167ATP6V1FANKRD9CHCHD5DOCK8ESAMF5HPITGB5KHDRBS1LY6G6FMAP2K1NFE2PLD3PRDX5TRAPPC5TSC1TSPAN33UBP1XRCC2FKBP11ORM1

Paper: PMC4066338
